Paper: PMC5926493
Source: Rummagene, which extracts columns of genes from supplementary tables. Genes are given as human symbols even where the study used another organism, and not in the table's order.

Column: IJE2018-9041694.nxml--Gene
Caption: Causes of hypomagnesemia can be categorized into genetic causes [19] (**Table 6**)  The most common genetic disorders causing hypomagnesemiaCLDN16CLDN19CASRCLCNKBSLC12A3HNF1BMitochondrial deletion
Genes (6): CASR, CLCNKB, CLDN16, CLDN19, HNF1B, SLC12A3
